Paper: PMC3335180
Gene lists read by software from the paper's tables and supplementary files (Rummagene). Names were converted to human gene symbols, whatever the organism studied; row order is not kept.

Column: IJSO2012-984346.nxml--ADH_versus_HN
Caption: (P < 0.05) between DCIS and NH or ADH and NH are reported in **Table 1**  Differentially expressed genes between ADH or DCIS and histologically normal (HN) tissue (ordered according to P value)Gene symbolJAM3EGFRSNAI2CLDN5JAM2FOXC1CD24JAG2KRT5KRT14GATA3TGFBR3TJP3KRT17SOX4AKT1CLDN8CDC42EGFEPCAMCLDN7ESR1DLG1KRT19FOXA1KRT18CDH3TIAM1TGFBR2RHOABRCA1ID4ID2NOTCH4PVRL2AKT3ACTN1PROM1CDH4DLG3F11RCTNNA1MTA2ABCG2MPP5HIF1ACDKN1A
Genes (27): ABCG2, AKT1, CD24, CDC42, CDH4, CLDN11, CLDN7, EGF, EGFR, EPCAM, ESR1, FOXC1, GATA3, ID2, JAG2, JAM2, KRT14, KRT17, KRT5, PARD3, PVR, SNAI2, SOX4, TGFBR3, TIAM1, TJP3, TP53

Column: IJSO2012-984346.nxml--Unnamed_3
Genes (36): ABCG2, ACTN1, AKT1, AKT3, BRCA1, CDC42, CDH3, CDH4, CDKN1A, CLDN7, CLDN8, CTNNA1, DLG1, DLG3, EGF, EPCAM, ESR1, F11R, FOXA1, HIF1A, ID2, ID4, KRT17, KRT18, KRT19, MTA2, NECTIN2, NOTCH4, PALS1, PROM1, RHOA, SOX4, TGFBR2, TGFBR3, TIAM1, TJP3
